Paper: PMC6752318
Source: Rummagene, which extracts columns of genes from supplementary tables. Genes are given as human symbols even where the study used another organism, and not in the table's order.

Column: 41436_2019_439_MOESM2_ESM.xlsx-gene_HPO-Gene_symbol
Caption: SupplementaryTable
Genes (62): DYNC2H1, ZBTB20, SOX2, NALCN, ABCA4, CHRDL1, PSTPIP1, MTM1, HLCS, NAA10, ECHS1, NSD1, IQCB1, DNAH5, STAT1, SLC13A5, TREX1, EYA1, BRAF, CACNA1A, KCND3, ACTG2, SLC19A3, ZNF335, SCN1B, POMGNT1, KMT2D, LBR, ALDH7A1, NOTCH2, BLM, PIK3CD, CHD7, TRAPPC11, SPINK5, TTC7A, TCIRG1, POLR1C, FOXG1, TBX5, HDAC8, IRF6, FBXL4, COL2A1, ATP1A3, NR2F1, KAT6B, PNPO, DDX3X, TUBB3, VPS13B, NIPBL, PKD1, MMADHC, SLC26A2, GFAP, KAT6A, RMND1, ABCC9, COL1A2, KIAA0586, MMACHC
